Paper: PMC12828005
Source: Rummagene, which extracts columns of genes from supplementary tables. Genes are given as human symbols even where the study used another organism, and not in the table's order.

Column: 41467_2025_67563_MOESM4_ESM.xlsx-String_raw_data-node1; 41467_2025_67563_MOESM4_ESM.xlsx-String_raw_data-node2; 41467_2025_67563_MOESM4_ESM.xlsx-connection_summary-Protein_name
Genes (27): ADGRG1, ANPEP, ARRB1, C3, CALD1, CD44, COL5A2, EFNB3, ENG, F2, FN1, ITGA3, ITGB3, ITGB4, LGALS3, LGALS3BP, MMP2, NRP1, PCDH7, PRKACB, PTPRJ, RAP1B, SEMA3A, SNCA, TGM2, THBS1, VTN
